Source: Rummagene, which extracts columns of genes from supplementary tables. Genes are given as human symbols even where the study used another organism, and not in the table's order.

Genes (10): CHGA, CHGB, FOLH1, HOXB13, KLK2, KLK3, MYCN, NKX3-1, SYP, TMPRSS2
Column: 2324.pdf-8-AR_TOTAL

Paper: PMC10261916
